Paper: PMC8474359
Source: Rummagene, which extracts columns of genes from supplementary tables. Genes are given as human symbols even where the study used another organism, and not in the table's order.

Column: mmc1.docx-0-Gene
Caption: Supplemental Figure 1 and Table 1
Genes (45): EGFR PARP2 MAP2K4 NFKBIA SYK CHD4 ZNF217 FANCE GNAS CIC GATA2 FANCC TRRAP FLT3 RAD50 ERRFI1 SRC EPHA3 ARID1B PMS2 KDM5C MAP3K1 NBN FLT1 ASXL1 JAK2 KDM6A IRF2 ERBB2 EMSY TP53 EPHB6 MTOR TOP1 PIK3CG AR AURKA NKX2-1 TP53BP1 BCL2L1 SLIT2 FAT1 BRCA2 MET CDK8
